Gene lists read by software from the paper's tables and supplementary files (Rummagene). Names were converted to human gene symbols, whatever the organism studied; row order is not kept.

Genes (9): ANO1 CRHBP MLLT3 RFX6 RNF207 SAMD4A SLC13A4 TNS1 UNC5D
Column: 12940_2017_Article_288.nxml--Unnamed_14
Caption: SNPs associated with mental and motor composite scores with p meta < 1 × 10−**3**  Top SNPs demonstrating gene-environment interactions for both mental and motor composite scoresGeneRNF207TNS1PRKAG3/CYP27A1/WNT6/TTLL4/WNT10AMROH2B/LOC102723740/C6/PLCXD3CRHBPRFX6SLC13A4EN2/RBM33/CNPY1/SHHUNC5DMROH5/MIR1302–7MLLT3ANO1MIR4307SAMD4A

Genes (60): AGBL1 ANO1 C6 CD2AP CNPY1 CNTN5 CRADD CRHBP CSMD1 CTCFL CYP27A1 EN2 FMN1 GBP5 GBP6 GIMAP7 KCNMA1 KSR1 LOXHD1 LRRC8B LRRC8C LRRC8D MAGI2 MAST4 MLLT3 MROH2B MROH5 MRPL42 MYRIP NLGN1 OSBPL9 PALLD PCK1 PEX14 PLCXD3 POP1 PRKAG3 RAE1 RBM33 RBM38 RFX6 RNF207 SAMD4A SHH SLC13A4 SOCS2 SPO11 SUCLA2 TFAP2C TMEM135 TNFRSF21 TNS1 TTLL4 UNC5D USP24 WNT10A WNT6 WSB1 ZBP1 ZNF326
Column: 12940_2017_288_MOESM2_ESM.xlsx-Sheet1-Gene
Caption: genetic variants associated with neurodevelopmental outcomes (mental and motor composite scores, individually) assessed at **2**  Functional annotation of GWIS genes. (XLSX 19 kb)

Genes (70): ADAM12 ADCY7 ASIC2 BMP7 CACNA1C CALR CDH13 CEMIP CHN2 CHUK CLU COL5A2 CPT1A CTSD CTSL DDIT3 DLG2 EGF EIF4EBP1 EPHA4 EPHA7 ERBB4 GALNT3 GRHL2 GRIK1 GSTP1 HSP90B1 HSPA5 IGFBP3 IQGAP1 KCNH2 KCNMA1 KLK14 MAGI2 MLLT3 MMP16 NBEAL1 NCAM1 NCOA2 NGFR NPAS3 POU2F1 PRKCD PRKCH PRKCQ PRKG1 PTX3 RCOR1 RYR1 SCN2A SERPINA12 SERPINE1 SLC1A2 SLC3A2 SLC7A5 SLC7A7 SMYD3 SQSTM1 STAG1 TBXAS1 TCF7L1 TFAP2C THRB TWIST1 TXNDC17 TXNRD1 UCHL1 VGF VRK1 XBP1
Column: 12940_2017_288_MOESM7_ESM.xlsx-Matrix_of_Functional_annotation-Unnamed_0; 12940_2017_288_MOESM7_ESM.xlsx-UCSC_Genome_Bioinformatics-Gene
Caption: two SNPs by creating a combined SNP, summing the number of minor alleles at rs9642**7**  Analysis Gene-environment Interactions with Two SNPs. (XLSX 9 kb)

Genes (16): CACNA1C CTSL EGF EPHA4 EPHA7 GALNT3 NCOA2 NPAS3 PRKCD PRKCQ SMYD3 SQSTM1 STAG1 TFAP2C THRB UCHL1
Column: 12940_2017_288_MOESM6_ESM.xlsx-MDI-Interactions_Report_for_MDI
Caption: imputed SNPs reached the significance level of either of the original SNPs (Additional file **6**)  Result of Imputed SNPs between rs9642758 and rs10503970. (XLSX 170 kb)

Genes (23): ADCY7 BMP7 CACNA1C CALR CPT1A CTSD ERBB4 GRHL2 KCNMA1 MAGI2 MMP16 NBEAL1 NCAM1 PRKCD PRKCQ RCOR1 RYR1 SCN2A SLC7A5 SQSTM1 VGF VRK1 XBP1
Column: 12940_2017_288_MOESM6_ESM.xlsx-MDI-Unnamed_3
Caption: imputed SNPs reached the significance level of either of the original SNPs (Additional file **6**)  Result of Imputed SNPs between rs9642758 and rs10503970. (XLSX 170 kb)

Genes (20): ADAM12 CEMIP CHUK CTSL DDIT3 HSP90B1 HSPA5 KLK14 POU2F1 PRKCD PRKCH SERPINA12 SERPINE1 SLC3A2 SMYD3 SQSTM1 TCF7L1 TWIST1 TXNRD1 XBP1
Column: 12940_2017_288_MOESM6_ESM.xlsx-PDI-Interactions_Report_for_PDI
Caption: imputed SNPs reached the significance level of either of the original SNPs (Additional file **6**)  Result of Imputed SNPs between rs9642758 and rs10503970. (XLSX 170 kb)

Genes (32): ASIC2 CDH13 CHN2 CHUK CLU COL5A2 CTSD DLG2 EGF EIF4EBP1 GRIK1 GSTP1 HSPA5 IGFBP3 IQGAP1 KCNH2 KCNMA1 KLK14 MAGI2 MLLT3 NGFR PRKCH PRKG1 PTX3 SLC1A2 SLC7A5 SLC7A7 TBXAS1 TCF7L1 TWIST1 TXNDC17 XBP1
Column: 12940_2017_288_MOESM6_ESM.xlsx-PDI-Unnamed_3
Caption: imputed SNPs reached the significance level of either of the original SNPs (Additional file **6**)  Result of Imputed SNPs between rs9642758 and rs10503970. (XLSX 170 kb)

Paper: PMC5534076
